Gene lists read by software from the paper's tables and supplementary files (Rummagene). Names were converted to human gene symbols, whatever the organism studied; row order is not kept.

Genes (10): CXCL8, IL2, CCL5, IL7, CCL3, IL6, IL10, CXCL10, IL15, CCL2
Column: ar2406.nxml--Analyte
Caption: No TNFα was present, however, in the multiplex assay of cytokine-pretreated fibroblast supernatants (Table **2**)  Cytokine and stromal factor levels in cell culture supernatantsIL-1βIL-2IL-6IL-7CXCL8IL-10IL-15Granulocyte–macrophage colony-stimulating factorGranulocyte colony-stimulating factorCCL2CCL3CCL5CXCL10TNFα

Paper: PMC2453767
